Gene lists read by software from the paper's tables and supplementary files (Rummagene). Names were converted to human gene symbols, whatever the organism studied; row order is not kept.

Genes (10): PLK1, DEPDC1, NUSAP1, KIFC1, TYMS, BUB1B, TOP2A, GAPDH, BIRC5, AURKB
Column: v1.xml-Table_2-HUGO_Gene_Symbol

Paper: PMC3396025
